Paper: PMC5641081
Gene lists read by software from the paper's tables and supplementary files (Rummagene). Names were converted to human gene symbols, whatever the organism studied; row order is not kept.

Column: oncotarget-08-71685-s002.xls-targets-Unnamed_6; oncotarget-08-71685-s002.xls-oligo_info-Unnamed_10
Caption: oligonucleotides (Figure 1C) [32]. 451 promoter sites with TAL1 binding were identified at genes (**Supplementary File 1**)
Genes (449): ABCB10 ABCG5 ACOT7 ACSBG1 ACSL6 ADAM33 ADAMTS8 ADGRB1 ADGRD1 ADORA2A ADRA2B AFF4 AGA AICDA ALKBH7 AMPD2 ANAPC2 AP1S1 AP4B1 APEX1 APOC1 APPL1 ARHGAP15 ARHGEF16 ARHGEF3 ARL14EP ARL2 ARPP19 ARRDC4 ASAP2 ASXL2 ATF3 ATOH1 ATP2A2 ATP5F1B ATP5ME AUNIP AURKC AVPR2 B3GALNT1 B3GNT7 BCHE BCL11B BCL6 BEST2 BLCAP BLVRA BMP3 BRD2 BRMS1 BST2 BTBD7 C22orf39 C4A C4B CABYR CACNG2 CAMK1D CARD9 CASZ1 CAVIN2 CBL CCDC28B CCL3 CCL8 CCNB1 CCT6A CD2 CD24 CD40LG CDH24 CDH4 CDH8 CDK10 CDV3 CDYL2 CENPU CHAT CHD5 CHEK2 CHKA CHMP2B CIDEA CIMIP5 CIRBP CLDN10 CLN3 CLPTM1 CLPTM1L CLPX CLU CMTM4 CMTM7 CMTM8 COPS7A COQ8B CR2 CRYM CSRP1 CTNNB1 CTNS DAB2IP DAZAP1 DAZL DCBLD1 DDX6 DEF6 DGAT2 DICER1 DKK1 DLL3 DNASE1L1 DOK6 DOLPP1 DPP8 DTL DUOX1 DYRK2 EEPD1 EIF4A2 ELF3 ENTPD3 EP400 EPHA7 EPHB1 EPHB6 ERCC5 ERCC6 ESPNL EXOC5 FAIM FAN1 FBP1 FBXL2 FBXO36 FBXO38 FBXO7 FGF18 FOXB2 FOXC1 FOXC2 FOXD2 FOXN1 FTH1 FXYD6 GCC2 GCHFR GINS4 GLRX3 GNAO1 GNAS GOLIM4 GORAB GPATCH8 GPBP1 GPHRB GPNMB GPR183 GPR37 GPR65 GPSM1 GRID2 GRK5 GRK7 GSTCD GSX1 GUCY1A1 HACD1 HCCS HCN2 HDAC7 HGF HID1 HLA-DMB HM13 HMGA2 HMMR HOMER3 HOXC11 HOXD9 HPSE2 HRH2 HSD17B14 HSD17B7 HSPA1B HSPA8 IFI16 IFITM2 IFNGR2 IFNL3 IGFBP3 IL10 IL12RB1 IL19 IL21R IL36RN IL6R INPP5E INSR IRF1 IRF2BPL IRF4 IRS4 IRX3 ISY1 ITGAL JADE3 JAK3 JUN KAT6A KAT7 KAT8 KBTBD3 KCNAB2 KCNK17 KDM8 KIAA0930 KIF11 KIF16B KLHL25 KRIT1 KRT18 KRT7 KRT75 LAMA4 LARP1B LMX1A LRRC55 MAL MAPK9 MBD3 MCM3 MED6 MEIS3 MGLL MICOS13 MLPH MPP3 MPZL1 MRPL50 MRPS15 MRPS2 MS4A4A MS4A6A MSH5 MYBPC2 MYF5 NAB2 NADK2 NAPA NARF NCAM2 NDOR1 NDUFB1 NEBL NEFM NFU1 NHERF2 NID1 NIPBL NKX6-1 NLN NLRC4 NLRP1 NODAL NPBWR1 NSD3 NSMF NT5C NTRK3 NUMBL OBP2B OCA2 ORM1 ORMDL3 OSTF1 PABPC4 PACSIN2 PALS1 PAN2 PARN PAX9 PCBD2 PCBP4 PCDH1 PCDH8 PCDHAC2 PCDHGA2 PCDHGB2 PCF11 PCNP PCOLCE2 PFN4 PGM2L1 PHC1 PHLDA1 PHLDB2 PIN1 PIP5K1A PIP5K1C PLCD1 PLEKHM1 PLGRKT PLXNC1 PML PMS1 PNLDC1 POLB POLI POLR1H POLR2G PPP1R11 PRDM14 PRKACB PRKCE PRKCQ PRPF19 PRSS3 PRSS50 PTP4A3 PTPRA PTPRCAP QTMAN RAB11A RAB11FIP5 RAB20 RAB35 RAB7A RAD54B RAD9A RASGRP4 RBMS1 RBX1 RCHY1 RELA RHOD RIPPLY3 RNF113A RPL12 RPL9 RTN4R RTP4 RUFY3 S100PBP SACK1H SCGB1A1 SF3A2 SF3B3 SH2D3C SH2D4A SH3BGRL2 SHE SHFL SHOX SHQ1 SIGIRR SIX1 SLC12A3 SLC17A5 SLC17A7 SLC1A3 SLC29A3 SLC35B1 SLC44A2 SLC67A2 SLC6A12 SLC75A1 SLC7A11 SLC9A8 SMC2 SMURF1 SNAI1 SND1 SNRPE SNX2 SP3 SPINDOC SPRING1 SPRY4 SPRYD7 SSNA1 ST3GAL5 STK36 SUCLG2 SYPL1 TAF2 TANGO2 TBX15 TCTN2 TFEB THAP2 TIGD1 TLCD1 TLCD3B TLE3 TLK1 TMEM115 TMEM147 TMEM87B TMEM97 TNFRSF18 TNFSF13 TNK2 TONSL TPP1 TRIB1 TRIM3 TRIM38 TRUB2 TSPAN32 TTC7A TUBA1B TWF2 TXNDC11 TXNDC5 TXNL4A UCP2 UGCG UPF3A UQCRQ USF1 USP15 VGLL2 VILL VIM VPS16 VPS45 WASF2 WNT9A XPA XRCC3 YME1L1 ZAP70 ZBP1 ZC3HAV1 ZCCHC2 ZCCHC24 ZKSCAN8 ZMYND11 ZNF200 ZNF24 ZNF329 ZNF414 ZNF428 ZNF689 ZNF740 ZPBP2 ZXDC ZZEF1

Column: oncotarget-08-71685-s002.xls-SAM-Unnamed_10
Caption: oligonucleotides (Figure 1C) [32]. 451 promoter sites with TAL1 binding were identified at genes (**Supplementary File 1**)
Genes (66): ADAMTS8 ALOX5AP ATP5MF B3GALNT1 B3GNT7 BAHD1 BCHE BFAR BTG3 CARHSP1 CBL CCDC88B COLEC11 CYB5A DICER1 DPP8 EFS ESCO1 FAM3C FCGBP GCC2 GPBP1 GRK7 GSX1 GUCA2B HSP90AA1 IL19 IL36B ITPK1 KIAA0930 LRRC27 MCM3AP MMP11 NARF NCK1 NDUFB10 PALS1 PCBD2 PINX1 PIP5K1A PLD5 POLB PPP1R11 PRSS50 SDHB SEC22C SFXN3 SGK2 SLC11A1 SNRPE SPRYD7 STEAP3 THAP2 TMEM209 TMLHE TRIM3 TSPO UBE2D4 UQCRQ ZBP1 ZNF200 ZNF449 ZNF547 ZNF581 ZNF689 ZYX

Column: oncotarget-08-71685-s002.xls-class_comparison-Unnamed_16
Caption: oligonucleotides (Figure 1C) [32]. 451 promoter sites with TAL1 binding were identified at genes (**Supplementary File 1**)
Genes (780): ABCB10 ABI1 ABR ACAD11 ACHE ACVRL1 ADAM11 ADAMTS5 ADAMTS8 ADCY4 ADGRB1 ADGRD1 ADM ADORA2B ADRB1 AFDN AFG2A AHCTF1 AHI1 AIP AKAP11 AKIP1 ALDH2 ALKBH7 ALOX5AP AMFR ANAPC11 ANAPC13 ANAPC2 ANKRD37 ANO10 ANOS1 AP3B1 AP3M2 AP5M1 APLP1 APOBEC3B APOC1 APOE AQP3 AR ARF3 ARFIP2 ARFRP1 ARGLU1 ARHGAP10 ARHGAP29 ARHGEF16 ARK2N ARL6IP1 ARPC1B ARSD ASB3 ASB8 ASMTL ASPM ASXL1 ATAD3A ATP1A1 ATP5IF1 ATP5MF ATP9B ATRAID ATXN10 AVEN AVPR2 B3GALNT1 B3GAT2 B3GNT4 B3GNT7 BAG3 BAHD1 BCHE BFAR BLOC1S2 BLTP2 BMAL2 BRF1 BRIX1 BROX BRSK2 BSG BTBD10 BTG3 BUD13 C14orf180 C16orf86 C1orf159 C1orf216 C2orf15 C8G C9orf72 CABLES2 CACNA1I CACNB1 CACNG2 CACYBP CAMK4 CAMKMT CARHSP1 CBL CCDC88B CCL8 CCSAP CD1D CD38 CD93 CDA CDCA4 CDH23 CDH8 CDHR5 CDK5R2 CDKN2AIP CELF2 CELF3 CFAP20 CHD7 CHPT1 CIDEC CLDN10 CLEC16A CLIP3 CLK3 CLMN CLTCL1 CMTM3 CMTM7 CNIH1 CNKSR2 CNN3 COL18A1 COLEC11 COX5B CPAP CPSF2 CR1 CRBN CRIP2 CSGALNACT2 CTCF CTDSPL2 CTNS CTSD CUTA CYB561 CYB5A CYBRD1 CYC1 CYP2W1 DAZAP1 DAZL DCAKD DCLRE1C DDAH2 DDX6 DEF6 DEK DENND1A DENND2B DENND3 DEPDC1 DERL2 DHRS4 DHX29 DICER1 DIRAS2 DLK1 DLK2 DLL3 DNAAF2 DNAJB11 DNAJB5 DNPEP DPP8 DPYSL4 DR1 DSG2 DTL DTYMK DUSP18 DYRK3 ECI1 EDNRB EDRF1 EEA1 EEF1AKMT3 EEF1D EEPD1 EFNA1 EFS EGLN3 ELF2 ELF4 ELK3 ELL3 ELN EML5 EPN1 EPS8L3 ERBB2 ERLIN1 ERLIN2 ERN1 ESCO1 ESPNL ESS2 ETF1 ETFA ETV5 EXOC7 EXOG EXOSC8 EZH2 F12 F5 FAM13C FAM3C FANCL FAU FBLIM1 FBP1 FBXL6 FBXO11 FCGBP FCHO1 FEZ2 FGF22 FGFR3 FGFRL1 FGG FMR1 FN3KRP FOXC2 FOXJ3 FOXL1 FOXN1 FSAF1 FUNDC2 FUS GABRD GALNT9 GATA5 GCC2 GCHFR GDAP1 GEMIN5 GFUS GIT1 GJD2 GLIS2 GLRA1 GM2A GNAI2 GNB1 GPBP1 GPNMB GPR137 GPR161 GPR68 GPSM1 GPX1 GRID1 GRIK2 GRIN2A GRK7 GSX1 GTPBP4 GUCA2B H2AC25 H2AC4 H2AC8 HACD2 HADHB HDAC3 HDAC7 HDGF HIGD2A HIPK3 HLA-DMB HOOK1 HOXA2 HPCA HPRT1 HS6ST1 HSDL2 HSF1 HSP90AA1 HSPA2 HSPA4L ID4 IDH3G IFI30 IFITM2 IFT54 IHH IL12A IL19 IL36A IL36B INHBC INPP5A INS INSR IQCH IREB2 IRF2 IRF2BPL IRF8 IRS2 ISL1 ISL2 ISY1 ITPK1 JADE3 JAG2 JOSD2 KARS1 KAT8 KCNJ5 KCNK9 KCNQ4 KCNS2 KCTD9 KDM4A KEAP1 KIAA0930 KIF4A KIRREL2 KLF13 KLF3 KLF4 KLHDC4 KPNA4 KRT75 L1TD1 LDHB LEKR1 LENG9 LGMN LILRA3 LLGL1 LMBRD2 LRP12 LRPAP1 LRRC1 LRRC27 LRRC8E LSM3 LSP1 LVRN LXN MACROD2 MAGIX MAL MAP3K13 MAP3K8 MAP3K9 MAPK1 MAPK11 MAPK7 MATN3 MCEE MCM3 MCM3AP MCM5 MED31 MELTF METTL2B MFAP3 MFSD12 MGME1 MICAL2 MICOS13 MMP11 MOSPD2 MPND MPP2 MPV17L2 MRPL1 MRPL4 MRPL41 MRPL44 MRPL50 MRPS6 MT1M MT2A MTCH1 MTERF2 MTIF2 MTMR9 MTNR1A MTREX MXD4 MYG1 MYO19 MYO7A MYT1 NAP1L4 NAPA NARF NCK1 NCKAP1 NCOA4 NCOR2 NDNF NDST2 NDUFA3 NDUFA7 NDUFB10 NDUFB9 NEBL NECAP2 NEFM NEK6 NEK9 NET1 NF2 NFKB2 NGFR NIBAN2 NKAIN4 NLRP1 NNAT NODAL NOX5 NR3C1 NRP1 NT5C NT5E NTNG1 NTSR1 NUCB2 NUDT22 NUP50 NUS1 OASL OAT OBP2B OCA2 OSBPL6 OSER1 OSTM1 OXSR1 P4HA1 PAIP2 PALS1 PAQR8 PARP16 PARVB PAX6 PAXBP1 PBK PCBD2 PCDH17 PCDH8 PCDHAC1 PCDHGA2 PCDHGB2 PCGF2 PCYT2 PDLIM3 PDLIM4 PDLIM7 PDXK PDXP PERP PEX12 PEX5L PFN4 PGAM1 PHETA1 PHF14 PHOX2A PHYHIP PIAS2 PIGV PIK3C2B PIK3CG PINX1 PIP4K2B PIP5K1A PIP5K1C PITPNM2 PITPNM3 PJA1 PKMYT1 PLA2G12A PLA2G15 PLA2G4F PLA2R1 PLD5 PLK4 PLLP PLPP1 PLPP2 PLXNA2 PMPCB PNMT PNN POFUT2 POLB POLR1B POLR2D PPFIA1 PPIG PPM1M PPOX PPP1CA PPP1R11 PPP2R1A PPP3CA PPP3CB PRDM2 PREP PRKAA2 PRKCA PRKCG PRMT3 PRND PRPF19 PRPF31 PRR11 PRR18 PRSS3 PRSS50 PSME4 PTGER4 PTK2 PTK2B PTOV1 PTPRA PUS3 PUSL1 PYGL PYM1 QKI RAB3A RAB43 RAB8A RAD51C RANBP3 RASGRF1 RASSF2 RBM26 RBPJL RCAN1 REEP4 REPS1 REV3L RFC4 RHOD RHOT1 RIC8B RILPL2 RIPPLY3 RITA1 RMND5B RNASEH1 RNF167 RNF220 RNF24 RNMT RNPC3 RNPEP ROR1 RPH3A RPL10 RPL31 RPL36 RPS6KA4 RPS6KL1 RREB1 RRP1 RRP15 RTTN RUNDC3A S1PR3 SACK1H SAP130 SCGB1A1 SCMH1 SCML2 SCN5A SCNN1G SCO2 SCTR SCUBE1 SDHA SDHB SEC22C SERPINA10 SEZ6L SFXN3 SGK2 SH2D4A SHFL SHISA5 SIGIRR SIGLEC7 SIL1 SIM2 SKAP2 SLAMF7 SLC11A1 SLC1A2 SLC22A17 SLC26A4 SLC26A6 SLC27A4 SLC30A2 SLC30A4 SLC35D3 SLC41A3 SLC5A5 SLC6A11 SLC6A6 SLC7A6OS SLC9A5 SLCO3A1 SMAD6 SMO SMPD1 SMPDL3A SMYD2 SNRNP40 SNRPE SOX7 SP2 SPAST SPATS2 SPDEF SPEN SPG7 SPI1 SPRING1 SPRYD7 SQOR SRD5A1 SRR SRSF4 SSNA1 SSRP1 SSTR3 STARD7 STEAP3 STK11 STK36 STX11 STX7 STYK1 SUCO SUMO3 SUPT5H SURF4 SURF6 SYN1 SYNJ2 TADA1 TBC1D9B TCFL5 TEDC1 TEFM TFAP2C TGFBR3 THAP10 THAP2 THEM6 THPO TLCD3A TM9SF3 TMC6 TMED8 TMEM14A TMEM14C TMEM209 TMEM42 TMEM43 TMEM64 TMLHE TMPO TMSB4Y TNFRSF13B TNFRSF13C TOP1 TOP2B TOP3B TOP6BL TOX4 TPD52 TRAF2 TRIB1 TRIM3 TRIM41 TRIO TRIOBP TRIP13 TRPM7 TSC22D2 TSC22D3 TSLIG2 TSPAN14 TSPAN5 TSPO TTC21A TTF2 TUBA1A TUBB2A TUBG1 TWF2 TXNDC9 UBA1 UBAC1 UBALD1 UBB UBE2A UBE2D4 UBE2O UBL3 UBR4 UBTF UFSP2 ULK1 UNKL UQCRFS1 UQCRQ USP11 USP28 UST UTF1 VASN VEZF1 VPS13C VPS18 VPS37C VPS4B VWA7 WDR54 WDR62 WDR81 WFDC2 WHR1 WRNIP1 WT1 WWC1 WWC3 XPO6 XRCC1 XRN2 YBX2 YPEL1 ZAP70 ZBED4 ZBP1 ZBTB1 ZBTB10 ZC3H12A ZC3HAV1 ZDHHC8 ZFX ZMYND12 ZMYND15 ZNF200 ZNF225 ZNF408 ZNF449 ZNF48 ZNF507 ZNF547 ZNF569 ZNF581 ZNF671 ZNF672 ZNF687 ZNF689 ZNF740 ZPBP2 ZSWIM3 ZWINT ZYX
